Paper: PMC4740178
Gene lists read by software from the paper's tables and supplementary files (Rummagene). Names were converted to human gene symbols, whatever the organism studied; row order is not kept.

Column: ncomms10478-s5.xls-TopEpiModsSummary-Unnamed_1
Caption: Supplementary Data 4Sheet-1: Summary of all inferred EpiMods. This lists the entrez gene ID and symbol of the seed gene, the size of module, its modularity, its empirical Monte-Carlo derived P-value and the genes making up the module. Those highlighted in yellow are among the most significant ones, those in orange are the largest ones. Sheet-2: Full listing of inferred EpiMods. For each EpiMod this lists the entrez gene ID, gene symbol, t-statistic of differential DNA methylation, associated P-value and statistic value used in algorithm
Genes (15): CAV1, PAX6, GRIA3, DLG3, FEZ1, ADRB1, SAT1, MME, GABRA3, FOXA2, GABRG2, GPRASP1, L1CAM, SCT, FGFR1

Column: ncomms10478-s5.xls-TopEpiModFullLists-Unnamed_1
Genes (354): TAC4, MPC1, CTHRC1, LRP12, FOXF1, TRPC1, CACNA1A, WNT4, ACAT2, PROCR, SRGN, PICK1, FZD2, SEMA4C, PRLH, TRIM11, PGS1, TRPC4, FGF6, TNFSF14, FSHB, CACNG2, RAI14, RSPO1, EPHA7, TAC1, CSPG4, CCR7, ADRB1, FOXA1, FGFR1, NMRK2, KIF1B, AVPR1B, DRD5, IGFBP7, GABRG1, EFNA5, GLS, NPPA, GLS2, CCL19, DSCAML1, UMOD, STAR, VIPR1, NPPC, COL9A2, CACNB4, LTB, ADGRB1, NBR1, LRP5, ADM, ATG7, FUNDC2, PLXND1, CDX2, ALDOB, LHB, SLC2A2, GRK5, GJC1, GLP1R, EPHA4, GABRQ, SLC6A3, CSNK1G1, GLYAT, CYP2C18, ABCB8, TACR1, PKNOX2, SAT1, EPHA5, EFNA4, ZNF350, DLG3, LTA, PPFIBP1, CXCL13, PIP4K2B, MEP1B, WNT3A, PLXNB3, SOX3, FGF17, EDN2, CALCR, FGF23, WNT7B, RIT2, STOML3, CLIP2, CRIP1, TBC1D25, FZD7, PPP4R3B, GPRASP1, AVP, CGA, HAVCR1, GCK, MEP1A, CHRM1, CNTN1, RTN3, PTH2R, IL17RD, HADH, MAPRE2, GUCY1B1, PRLHR, GABRA1, BST1, VIP, CDX4, GNRHR, ROS1, SEMA4A, KIAA0513, PTPRS, KCTD12, FGFBP1, HOXA5, NLGN3, SEMA3E, FZD5, NCAN, FGF10, SCTR, CLASP2, HOXB6, AVPR1A, L1CAM, BRD1, WNT5A, DMBX1, PI4K2A, FGF3, ROR2, RAB3GAP1, TNFSF15, NPR2, GLP2R, EFNA2, TACO1, ANTXR2, WNT7A, ANTXR1, GABRB1, CPEB1, GHRL, PLXNB2, VSX2, GABRG2, PCIF1, GJA1, XBP1, SIGMAR1, GJB6, GHSR, GP2, NCAM1, GUCY1A2, MME, PER1, GABRG3, NGEF, WNT1, FOXA2, MLNR, GRIA3, GNRH1, RAB3GAP2, GJA5, KL, RGS6, DMTN, CNTN2, GJA8, GABRB3, PDX1, MALL, HTR7, NDUFV3, SPOCK3, GRIP1, KLB, VAC14, EFNA3, CDH10, SH2B1, MIP, NKD2, KCNJ8, BDH1, GPRASP2, OXT, ADCYAP1R1, PIKFYVE, TNFRSF25, MLN, UCP2, TAC3, ACE2, DKK1, CHST9, PLGRKT, TACR2, EFNA1, FGF19, ALAS1, GRPR, CTNNAL1, ACADM, RGS20, GRIA2, DKK2, ADCYAP1, PPFIBP2, REN, GHRHR, OLFML3, REM1, FZD8, WWC1, MAGI2, RAX, FGF8, LHCGR, FZD1, ATP6AP2, NKX2-1, PRDM15, ADGRL1, RYK, MESD, TGFA, CCL21, RAB33A, WIF1, GJA3, PTH, CAV1, FGF5, RABEPK, SPOCK2, FGFR4, GRP, GHRH, FGF1, SCOC, GRM8, PPFIA2, WNT3, OTX2, FZD10, HOXB9, TACR3, HTR1F, GCG, GJB2, MAPRE3, GABRB2, P4HB, GAST, TJP3, TG, GRIP2, SLC1A3, CCL22, GCKR, MAGI3, PTN, EN1, FGF4, FGF9, GRIK5, MYOT, ATG10, ENSA, TNFRSF1B, PF4, GABRA4, NEK1, FGF2, EN2, GABRA3, FEZ1, ADAM11, EVA1A, CUL9, PTH2, FGFRL1, STMN2, WFDC2, EPHA8, PLCL2, TNFRSF1A, HRH2, NRCAM, ONECUT1, HMGCS1, HOXB1, SCT, HBB, NPR3, TAX1BP3, IGFBP4, TLK2, OXTR, GABRA6, WNT2, GABARAP, KCNJ11, FGFR3, ADRA2A, FZD9, FGF18, EPHA6, INTS4, LRP6, PAX6, PAM16, CAV2, CLIC6, FGFR2, FZD6, DRD4, B4GALT3, CHRM2, PHEX, LTBR, IPO13, CHGB, ARHGEF15, HBZ, ABCC8, PTH1R, ANK2, SLC6A4, GDA, CHRM4, ITPR2, SFRP1, SFRP2, STC2, VIPR2, NECTIN4, NDUFS6, RND1, CTSK, FZD4
